Paper: PMC8342483
Gene lists read by software from the paper's tables and supplementary files (Rummagene). Names were converted to human gene symbols, whatever the organism studied; row order is not kept.

Column: 41598_2021_95120_MOESM10_ESM.xlsx-Sheet1-GeneSymbol
Caption: the 7485 genes that were below the p-value cut-off (< 0.001), the expression of 225**3**  Supplementary Information 10
Genes (959): A2M AARS2 ABCA3 ABCA4 ABCC8 ABCG2 ABHD17C ABHD2 ABHD5 ABLIM1 ACAT2 ACKR1 ACKR3 ACR ACSL1 ACSL4 ACTA1 ACTA2 ACTN2 ACTR2 ACVR1B ACVR2A ADA2 ADAD2 ADAM17 ADAM19 ADAM28 ADAM9 ADAMTS17 ADCK5 ADCY4 ADGRE3 ADGRE5 ADGRG1 ADIPOR1 ADIPOR2 ADIRF ADORA3 ADRB1 AEN AGL AGPAT3 AHSG AIF1 AKAP13 AKAP9 AKNA ALDH1L2 ALDH2 ALG5 ALOX15 ALOX5AP ANG ANGPT2 ANGPTL4 ANK1 ANK3 ANKRD22 ANKRD9 ANKS1A ANPEP ANXA2 AOC1 AP4E1 APCS APEX1 APOA2 APOA5 APOF APOM APP AQP1 AQP11 AQP9 ARF3 ARG1 ARG2 ARHGAP27 ARHGAP28 ARHGAP31 ARHGEF16 ARID5B ARL1 ARPC1B ASAH1 ASAP3 ASCL2 ATIC ATOSB ATP1B1 ATP1B4 ATP2A2 ATP2A3 ATP2C1 ATP5IF1 ATP6V1E1 ATP9A ATRN ATXN1 AURKB AVPI1 B3GALT4 BACE1 BAG4 BAIAP2L2 BAX BCAT1 BCKDHB BCL11B BCL2A1 BCL6 BCR BHLHE41 BLNK BLOC1S3 BMP4 BMPR2 BNIP3L BRPF1 BTG3 C1QA C1QB C1QTNF12 C1QTNF2 C3 C4A C4BPA C5AR1 CAB39 CADM3 CALCB CALCOCO1 CAPN3 CASP3 CAV1 CAV3 CCDC106 CCDC86 CCDC88A CCL14 CCL3L1 CCL4 CCL5 CCN1 CCN2 CCNG1 CCNJ CCNK CCR1 CCR3 CCR7 CD14 CD163 CD19 CD1E CD247 CD46 CD58 CD70 CD72 CD79A CD81 CD82 CDC25C CDK1 CDK2 CDKAL1 CDKN1A CDKN3 CDS2 CDSN CEBPD CEBPE CEND1 CEP78 CERS4 CES1 CFAP126 CFD CHD2 CHD3 CHGA CHI3L1 CHIT1 CHST3 CIART CIDEB CIMAP3 CISD1 CKM CLDN3 CLDN6 CLEC5A CLEC7A CLHC1 CLIC6 CLMP CLPS CLU CMTM5 CNTF COL17A1 COL5A3 COL7A1 COQ5 COXFA4 CPSF1 CPT1A CRAT CRISP2 CRISP3 CRISPLD2 CRP CRYBB3 CSGALNACT2 CSN2 CSRNP2 CTBP2 CTNNA1 CTSV CTTNBP2NL CWF19L2 CXCL16 CXCR3 CYB5A CYBRD1 CYP19A1 CYP1A1 CYYR1 DAB2 DAPL1 DCAF17 DCBLD1 DCP1B DCUN1D1 DDI2 DDX3X DERL3 DESI1 DGAT2 DGCR2 DHDH DHRS4 DHRS7 DIXDC1 DKC1 DLL4 DLX2 DMTN DNAAF6 DNAJB2 DNER DNMT3B DOCK6 DPCD DPPA5 DR1 DRAM1 DUSP6 DYNLL2 EARS2 ECE1 EFHC1 EGFL8 EIF1B ELL3 ELMOD3 EN2 ENC1 ENSA ENTPD1 EPAS1 EPB41 ERBB2 ERO1A ETV1 ETV6 EXD3 F13A1 F8 FAAH FABP3 FABP5 FABP6 FAM110B FAM161B FAM204A FAM209B FAM89A FAN1 FAS FBLIM1 FBP1 FBXL22 FBXO43 FBXO7 FBXW4 FCER1A FCER1G FCMR FES FFAR2 FGFR1 FGG FGL2 FHL1 FHL3 FIBIN FLVCR2 FN1 FOLR1 FOXE1 FOXH1 FOXN2 FUBP3 FXYD3 FZD6 GAA GAK GAL3ST2 GALM GAR1 GAS2L1 GAS7 GATA3 GBF1 GFAP GFOD2 GGT1 GJB5 GK GKN2 GLRX GLUL GMPR GNAS GNAZ GNG12 GNL3 GOLGA3 GORASP2 GP9 GPAT3 GPD1 GPHN GPM6B GPR180 GPR82 GPX3 GRAP2 GRID1 GRIFIN GRK7 GTPBP2 GTSF1 GUCD1 GXYLT2 GYPA GZMK HABP2 HBE1 HBZ HCRT HEG1 HEXB HFE HGSNAT HMGB2 HMGCLL1 HMOX1 HNF1A HOMER2 HOOK1 HP HPRT1 HSD17B7 HSD17B8 HSPB2 HSPB8 HSPD1 HSPE1 HVCN1 ICAM1 ICAM2 ICAM3 ID3 ID4 IDH1 IFI30 IFNAR1 IFNGR1 IFNGR2 IFRD2 IGF2BP2 IGFBP2 IGFBP4 IGFBP7 IHH IL10RB IL15 IL18 IL1A IL1B IL7R INKA2 INPP4A INPP5J INSIG1 IPO8 IRAG1 IREB2 IRF2BPL ITGA2 ITGA2B ITGB4 ITGB5 ITGB8 ITM2B IVL JADE1 JPH4 JUP KAT2B KBTBD7 KCNA3 KCNAB3 KCNE3 KCNIP2 KCNRG KCTD11 KCTD7 KDR KIF25 KIF4A KIT KLC2 KLF16 KLF5 KLF7 KLHDC10 KLHDC3 KPNA2 KPNA5 KRT2 LALBA LAMP2 LCAT LCLAT1 LDLR LEF1 LETM1 LGALS13 LGALS3 LGALS7 LHB LHFPL1 LIMA1 LIPA LIPE LMNA LONRF3 LPCAT2 LPIN2 LRG1 LRIT1 LRMDA LRP10 LRP12 LRP6 LRPAP1 LRRC43 LRRC8C LRRK2 LTB4R LTF LUZP1 LY6G6D LY6G6F LY96 LYAR LYPLA1 LZTS1 MACO1 MADCAM1 MAN2A1 MAOA MAOB MAPK4 MAT1A MBP MCL1 MCM3 MCMBP MDFI MDM2 MED23 MEDAG MEGF9 MEIS1 MELK MESP1 MGMT MID2 MIMS2 MINDY1 MIS18A MITF MLC1 MLLT11 MMP9 MND1 MOB1B MOSPD2 MPP4 MRC1 MS4A1 MSRB1 MT-ND6 MTHFD1 MTMR14 MTMR6 MTRF1 MTURN MTUS1 MUC19 MVB12B MYBL2 MYBPH MYC MYEF2 MYL6 MYL9 MYLK NAGS NAPA NARF NCDN NCEH1 NCF1 NCF2 NCK1 NCOA4 NDUFAF4 NEFM NFATC4 NFIX NFKBIE NHLRC3 NME4 NMT1 NNMT NOD2 NODAL NOL4L NOP2 NOS2 NPC1 NPM2 NPR2 NPY NQO1 NR0B2 NREP NRGN NRM NRSN2 NT5DC1 NT5DC2 NTAN1 NTN1 NUDT4 NUMB NUP160 OAZ1 OPALIN OPRL1 OXCT1 OXT P2RX7 P2RY1 P3H1 P4HA1 PABPC1L PAK1IP1 PALM2AKAP2 PALMD PAM PAQR4 PAQR7 PARP1 PAX2 PAX5 PBK PBX1 PCCB PCDH7 PCSK1 PCSK2 PDE2A PDE3A PDE4A PDE4B PDE9A PDK1 PDLIM1 PDXK PEA15 PFDN4 PGBD1 PHACTR3 PHGDH PHRF1 PIM1 PITPNA PITPNM2 PKIA PKIG PLA2G7 PLAA PLAC9 PLAU PLCD3 PLD2 PLOD1 PLPP4 PLPP6 PMCH PMEL PNLIP PNMA1 PNOC POLD2 POLH POLR1C POLR1E POLR3D POR POU3F2 PPBP PPOX PPP1R2 PPP1R3B PPP1R3C PPRC1 PRDM1 PRDX2 PRDX6 PRICKLE1 PRKAB2 PRKCD PRKD3 PRMT5 PRPF40A PRUNE1 PSAP PSAT1 PSD PSEN1 PSMD4 PSRC1 PTBP2 PTEN PTGDS PTGES PTGES2 PTGFR PTGIR PTGR2 PTPN1 PTRHD1 PTTG1 PUS1 PVALB PXK PYGO2 PYY RAB13 RAB20 RAB3D RAB8B RAP1GAP RASGEF1B RASL11B RASSF8 RBM24 RBM38 RBP1 RELA RELT REPS1 RERG RETN RFC5 RFLNB RGS2 RHBG RHCE RHOB RHOC RIIAD1 RIPPLY1 RMND1 RMND5A RNASE4 RNASE6 RNASET2 RND3 RNF14 RNF144B RNF215 RNF39 RNF41 RSPH9 RTN2 RUFY4 S100A11 S100A12 S100A16 S100A4 S100A6 S100A8 S100A9 SAG SBNO2 SCARA5 SCARB1 SCARB2 SCD SCIN SCML2 SCT SDE2 SDS SEC13 SEC14L2 SEC23B SELENBP1 SELL SEMA3B SEPHS2 SERINC2 SERPINB1 SERPINB5 SERPINB7 SERPIND1 SERPINE1 SERPING1 SFT2D2 SFXN3 SGMS1 SGPL1 SH2B3 SH2D4B SH3GL3 SIKE1 SIPA1L1 SIRPA SIRT5 SLC11A1 SLC15A2 SLC22A1 SLC23A1 SLC25A39 SLC25A43 SLC26A6 SLC29A1 SLC29A3 SLC29A4 SLC2A11 SLC2A4 SLC30A3 SLC33A2 SLC38A2 SLC38A5 SLC38A6 SLC3A2 SLC5A10 SLC7A5 SLC7A7 SLC9A7 SLCO2A1 SLCO4C1 SLN SMARCC2 SMC6 SMIM19 SMTN SMYD2 SNCG SNX16 SOAT1 SOCS2 SOCS3 SOCS6 SOD1 SOD2 SORBS3 SORD SOX4 SPAG5 SPARC SPARCL1 SPEF2 SPI1 SPIB SPINK2 SPINK4 SPINT1 SPRTN SPTB SRGAP3 SRSF1 SSH3 ST3GAL4 ST3GAL5 ST7 STAT5B STMN1 STOML1 STRIP2 STX11 STX16 SUCNR1 SULT2A1 SUSD2 SUSD6 SYNCRIP SYNGR1 SYNGR3 SYTL3 SYTL4 TAF3 TALDO1 TAP1 TAP2 TBC1D10A TBCK TBXAS1 TCEAL2 TCF19 TCF4 TCHP TDP1 TEC TENT5C TFDP2 TFPI TGFA TGFB2 TGFBI TGFBR1 TGM1 THBD TIMP2 TINAGL1 TLR10 TLR2 TLR4 TLR8 TM6SF1 TM7SF3 TMCC2 TMEM108 TMEM119 TMEM131 TMEM150C TMEM182 TMEM201 TMEM237 TMEM254 TMEM35A TMEM47 TMEM52B TMEM63B TMEM70 TMEM86B TMEM87A TMOD4 TMPO TMSB10 TNF TNFRSF12A TNFRSF1A TNFSF13 TNFSF13B TNFSF18 TNP2 TOP2A TP53INP1 TP53INP2 TPD52L1 TPM4 TPMT TPO TPT1 TRAF3 TREM1 TRHR TRIB1 TRIM31 TRMT9B TRNP1 TRO TSKU TSPAN14 TSPAN4 TSPAN7 TSPO TTC9 TTN TUBB1 TUBB3 TUFT1 TUT7 TXNRD1 TYROBP UAP1 UBA5 UBE2D1 UBTD1 UMPS UNC45B UPK2 URB2 UROS USF2 USP14 USP3 USP32 USP47 UTP11 VAV2 VCAN VDR VKORC1L1 VNN2 VPREB1 VPREB3 VSIG4 WDR3 WDR73 WFDC2 WFDC3 XG XPO7 XRCC1 YBX3 YDJC ZBTB32 ZFHX2 ZFX ZFYVE19 ZFYVE27 ZMAT3 ZMIZ1 ZNF174 ZNF318 ZNF462 ZNF593

Column: 41598_2021_Article_95120.nxml--Gene_name
Caption: on 9 genes while the record-wise cross validation models relied on 10 genes (Table **2**)  The most accurate gene-based classifiers for survival predictionNEDD9HOPXECHS1DNAH11BUD13TFIP11TRIM2DPF3PGM1NUAK2
Genes (10): BUD13 DNAH11 DPF3 ECHS1 HOPX NEDD9 NUAK2 PGM1 TFIP11 TRIM2

Column: 41598_2021_95120_MOESM11_ESM.xlsx-Sheet1-GeneSymbol
Caption: to find differentially expressed genes along time across all the doses combined. Of the 7**4**  Supplementary Information 11
Genes (720): A2M AAGAB AARS2 ABCA3 ABCA4 ABCC8 ABHD2 ABHD4 ABHD5 ABLIM1 ACR ACSS2 ACTA1 ACTA2 ACTG1 ACTN2 ADAD2 ADAM15 ADAM19 ADAM28 ADAMTS17 ADCK5 ADGRG1 ADIPOR1 ADIPOR2 ADM5 ADORA3 ADRB1 AHSG AIF1 AKNA ALDH1L2 ALOX15 ALOX5AP ANG ANK1 ANKH ANKRD22 ANKRD9 ANKS1A ANO10 ANP32E ANPEP AOC1 AP4E1 APCS APEX1 APOA5 AQP1 AQP2 AQP9 ARAP1 ARG1 ARG2 ARID5B ARL6IP5 ARNT ARPC1B ASAH1 ASAP1 ASAP3 ASCL2 ATIC ATP1B1 ATP1B4 ATP2A2 ATP2A3 ATP2B4 ATP2C1 ATP5IF1 ATP6V0A1 ATP6V1E1 ATP9A ATRN ATXN1 AURKB BACE1 BAG3 BAIAP2L2 BCHE BCKDHB BCR BHLHE41 BLNK BLTP3B BMP4 BRD4 BTG3 C1QTNF12 C3 C4BPA CACUL1 CADM3 CALCB CALCOCO1 CALR CAPN3 CAT CAV3 CCDC106 CCDC88A CCL14 CCL3L1 CCL5 CCN1 CCNJ CCNK CCSAP CD14 CD163 CD19 CD247 CD3D CD3G CD40 CD46 CD58 CD70 CD72 CD79A CD81 CD82 CDADC1 CDC20 CDC25C CDC42BPA CDK2 CDKAL1 CDKN1A CDKN3 CEBPE CEND1 CENPM CERS4 CFD CHAC2 CHD3 CHI3L1 CHIT1 CHPF CIDEB CIMAP3 CKAP4 CKM CKS1B CLDN3 CLDN6 CLEC1B CLEC5A CLIC6 CLPS CLU CMPK2 CNTF COL17A1 COL5A3 CPT1C CRAT CRISPLD2 CROT CRP CRYBB3 CSRNP2 CTNNA1 CTNND1 CTTNBP2NL CUEDC1 CXCL10 CXCL16 CYB5A CYBRD1 CYP19A1 CYP1A1 CYP1A2 CYTH4 CYYR1 DAB2 DAPL1 DCBLD1 DCN DEK DERL3 DGAT1 DGAT2 DGCR2 DHDH DHRS4 DHRS7 DIXDC1 DLL4 DLX2 DMTN DNAAF6 DNASE1L1 DNMT3B DOCK6 DPCD DUSP6 DYNLT4 EARS2 EEF1A1 EFHC1 EGLN3 EIF1B ELMOD3 ENTPD1 EPB41 ERBB2 ERH ETS2 ETV3 EXD3 F11R FAAH FABP6 FAM161B FAM171B FAM204A FAM209B FAM89A FBXL2 FBXO7 FBXW4 FCER1A FCER1G FCGR1A FCHSD1 FCMR FEM1C FGFR1 FGG FHL1 FHL3 FIBIN FLNA FLVCR2 FN1 FNDC3B FOLR1 FOS FOXE1 FOXH1 FUBP3 FUNDC2 FUT1 FXYD3 FZD6 GAA GAL3ST2 GAR1 GAS7 GATA3 GATM GBF1 GFAP GFOD2 GGH GGT1 GHITM GJB5 GK GKN2 GLO1 GLRX GLUL GMPR GNAS GNAZ GNG12 GNL3 GOLGA3 GORASP2 GP1BB GPAM GPAT3 GPAT4 GPD1 GPD2 GPHN GPM6B GPX3 GRID1 GRIFIN GRN GSN GTSF1 GUCD1 H2BC5 HABP2 HBE1 HCRT HEG1 HMGCS2 HNF1A HOMER2 HOOK1 HP HPRT1 HSD17B8 HSPB2 HSPB8 HSPD1 HSPE1 HVCN1 ICAM1 ID3 ID4 IFI44 IFNAR2 IFNGR1 IFRD2 IGF1R IGF2BP2 IGFBP4 IGFBP6 IHH IL10RB INPP4A INPP5J IQGAP1 IRAG1 IRF2BPL ITGA2 ITGA2B ITGAL ITGB3 ITGB4 IVL JAM3 JPH4 KAT2B KBTBD7 KCNA5 KCNE3 KCNRG KCTD11 KDR KIF25 KIF4A KIT KLC2 KLC4 KLF1 KLF11 KLF16 KLF2 KLF5 KLF7 KLHDC10 KLHL3 KPNA5 LALBA LCLAT1 LCN2 LDLR LEF1 LGALS1 LGALS13 LGALS3 LGALS7 LGALS8 LGALS9 LHB LHFPL2 LIMA1 LIMK2 LMNA LPCAT2 LPIN2 LRIT1 LRMDA LRP10 LRP8 LRRC8C LTF LUZP1 LY6G6F LYAR LYPLA1 LYSMD2 LZTS1 MACO1 MADCAM1 MAN1A1 MAN2C1 MAOA MAOB MAP10 MAP1A MAP3K3 MAPK4 MAT1A MBD4 MBOAT7 MBP MCM3 MDFI MED23 MEDAG MEGF9 MEIS1 MESP1 MGMT MICAL1 MICU1 MID2 MIMS2 MINDY1 MINPP1 MIOX MLC1 MLLT11 MMP9 MOB1B MOSPD2 MS4A1 MT-ND6 MTCH1 MTRF1 MTURN MTUS1 MUC19 MVB12B MX1 MYBL2 MYBPH MYC MYEF2 MYL6 MYL9 MYLK N4BP1 NANP NAV1 NCDN NCK1 NCOA4 NDUFAF4 NEU1 NFATC4 NFIX NKRF NME4 NNMT NOLC1 NPL NPR2 NPY NQO1 NR0B2 NRGN NRM NRSN2 NT5DC1 NT5DC2 NTAN1 NUAK2 NUDT4 NUP160 NUP43 OLIG1 OPALIN OPRL1 OXCT1 OXT P2RY1 P2RY10 P3H1 PABPC1L PAK1IP1 PAM PAQR4 PAQR7 PARP1 PAX2 PAX5 PCSK2 PDE2A PDE3A PDE4A PDIA2 PDK3 PDLIM1 PDXK PDZK1IP1 PEA15 PFDN4 PFN1 PHKA1 PIM1 PITPNA PITPNM2 PKIA PKIG PLA2G7 PLAC9 PLAU PLOD1 PLPPR3 PMCH PNLIP PNMA1 PNOC POLR1C POLR3D PPOX PPP1CB PPP1R14A PPP1R3B PPP1R3C PPP1R3D PPRC1 PRC1 PRDM1 PRDX2 PRKAB2 PRPF40A PRXL2A PSD PSMD4 PTBP2 PTEN PTGDS PTGES PTGES2 PTGFR PTGIR PTGR2 PTPRJ PYGL RAB11FIP5 RAB13 RAB3D RAB7B RAMP1 RAP1GAP RASGEF1B RASSF8 RBM38 RBP1 REEP2 RELT RERG RETN RHBG RHCE RIN3 RMND5A RNF39 RPL22L1 RPS3A RRS1 RSAD2 RSPH9 RTN2 RTP4 RYR1 S100A4 S100A6 S100A8 S1PR3 SAAL1 SCARA5 SCARB1 SCD SCN2B SCT SDR39U1 SEC13 SEC62 SELENBP1 SELENOK SEMA3B SEMA6D SERINC2 SERPINB5 SERPINE1 SERPING1 SET SEZ6L2 SFXN3 SGK1 SH2D4B SIPA1L1 SIRPA SIRT5 SLAMF6 SLC11A1 SLC19A1 SLC22A1 SLC26A6 SLC29A1 SLC29A4 SLC2A11 SLC2A4 SLC30A3 SLC3A2 SLC7A5 SLCO2A1 SLCO4C1 SLN SMAP2 SMARCC2 SMC6 SMTN SMYD2 SNCG SOAT1 SOCS2 SOCS6 SORBS3 SORT1 SOX7 SPAG5 SPEF2 SPIB SPINK2 SPINK4 SPINT1 SPP1 SPTB SRGAP3 SSH3 STAB1 STMN1 STOML1 STX11 SULT2A1 SUSD2 SYN1 SYNGR1 SYTL3 SYTL4 TAF3 TCEAL2 TCF19 TCF4 TCF7L2 TDP1 TEK TENT5C TFDP2 TFEB TFPI TGFA TGM1 TGM2 THOC3 TIMP1 TLR4 TMCC2 TMEM108 TMEM182 TMEM201 TMEM237 TMEM254 TMEM47 TMEM52B TMEM86B TMEM87A TMOD4 TMX1 TNFRSF12A TNFSF18 TNP2 TOP3B TP53INP2 TPD52 TPD52L1 TPI1 TPM1 TPM4 TPMT TPO TPT1 TRAF3 TRIM31 TRIM38 TRNP1 TRO TSPAN4 TSPAN7 TTC21A TTC9 TUBB1 TUBB3 TUFT1 TYROBP TYW3 UBD UBE2D1 UPK2 URB2 UROS USP14 USP3 USP47 VAV2 VDR VPREB1 VPREB3 VPS26B VSIG4 VWF WDR73 WFDC2 WFDC3 WNT11 XG XPC ZBTB10 ZBTB32 ZFHX2 ZFYVE19 ZMAT3 ZMIZ1 ZNF174 ZNF318 ZNF593 ZYX

Column: 41598_2021_95120_MOESM9_ESM.xlsx-Sheet1-GeneSymbol
Caption: the 7485 genes that were below the p-value cut-off (< 0.001), the expression of **2**  Supplementary Information 9
Genes (696): A2M AAGAB AARS2 ABCA3 ABCA4 ABCC8 ABHD17C ABHD2 ABHD4 ABHD5 ABLIM1 ACKR1 ACKR3 ACR ACSL4 ACSS2 ACTA1 ACTA2 ACTG1 ACTN2 ADA2 ADAD2 ADAM15 ADAM19 ADAMTS17 ADCK5 ADCY4 ADGRE3 ADGRG1 ADIPOR1 ADIPOR2 ADM5 ADORA3 ADRB1 AHSG AIF1 AKNA ALDH1L2 ALOX15 ALOX5AP ANG ANK1 ANK3 ANKH ANKRD22 ANKRD9 ANKS1A ANO10 ANP32E ANPEP AOC1 AP4E1 APCS APEX1 APOA5 AQP1 AQP9 ARAP1 ARG1 ARG2 ARID5B ARL6IP5 ARNT ARPC1B ASAH1 ASAP3 ASCL2 ATIC ATP1B1 ATP1B4 ATP2A2 ATP2A3 ATP2C1 ATP5IF1 ATP6V1E1 ATP9A ATRN ATXN1 AURKB BACE1 BAG3 BAIAP2L2 BCHE BCKDHB BCR BHLHE41 BLNK BLTP3B BMP4 BTG3 C1QTNF12 C3 C4BPA C5AR1 CACUL1 CADM3 CALCB CALR CAPN3 CAT CAV3 CCDC106 CCDC88A CCL14 CCL3L1 CCL5 CCN1 CCNJ CCNK CCR1 CD14 CD163 CD19 CD247 CD3G CD40 CD46 CD58 CD70 CD72 CD79A CD82 CDADC1 CDC20 CDC25C CDC42BPA CDK2 CDKAL1 CDKN1A CDKN3 CDS2 CEBPE CEND1 CERS4 CFD CHD3 CHI3L1 CHIT1 CIDEB CIMAP3 CKAP4 CKM CLDN3 CLDN6 CLEC1B CLEC5A CLIC6 CLPS CLU CMPK2 CNTF COL17A1 COL5A3 COL7A1 COQ5 CPT1C CRAT CROT CRP CRYBB3 CRYZL1 CSRNP2 CTNNA1 CTNND1 CTSS CTSV CTTNBP2NL CUEDC1 CXCL10 CXCL16 CYB5A CYBRD1 CYP19A1 CYP1A1 CYP1A2 CYTH4 CYYR1 DAB2 DAPL1 DCBLD1 DCN DDI2 DERL3 DGAT1 DGAT2 DGCR2 DHDH DHRS4 DHRS7 DIXDC1 DLL4 DLX2 DMTN DNAAF6 DNAJB2 DNASE1L1 DNMT3B DOCK6 DPCD DUSP6 DYNLT4 EARS2 EFHC1 EGLN3 EIF1B ELAPOR1 ELMOD3 ENTPD1 EPB41 ERBB2 ETS2 ETV3 EXD3 F11R F8 FAAH FABP6 FAM124A FAM161B FAM204A FAM209B FAM89A FBXO7 FBXW4 FCER1G FCHSD1 FCMR FEM1C FGG FHL1 FHL3 FIBIN FLVCR2 FNDC3B FOLR1 FOS FOXE1 FOXH1 FUBP3 FUNDC2 FUT1 FXYD3 FZD6 GAA GAL3ST2 GAR1 GAS7 GATA3 GATM GBF1 GFAP GFOD2 GGT1 GHITM GJB5 GK GKN2 GLO1 GLRX GLUL GNAS GNAZ GNG12 GNL3 GOLGA3 GORASP2 GP1BB GPAT3 GPAT4 GPD1 GPD2 GPHN GPX3 GRID1 GRIFIN GRK7 GRN GTSF1 GUCD1 HABP2 HBE1 HBZ HCRT HEG1 HNF1A HOMER2 HOOK1 HP HPRT1 HSD17B8 HSPB2 HSPB8 HSPD1 HSPE1 HVCN1 ICAM1 ID4 IFNAR2 IFNGR1 IGFBP2 IGFBP6 IHH IL10RB INPP4A INPP5J IQGAP1 IRAG1 IRF2BPL ITGA2 ITGA2B ITGB3 ITGB4 IVL JAK2 JAM3 JPH4 KAT2B KBTBD7 KCNA5 KCNE3 KCNIP2 KCNRG KCTD11 KDR KIF25 KIF4A KIT KLC2 KLC4 KLF16 KLF2 KLF5 KLF7 KLHDC10 KLHDC3 KPNA5 LALBA LCN2 LDLR LEF1 LGALS1 LGALS13 LGALS3 LGALS7 LGALS8 LGALS9 LHB LHFPL2 LIMA1 LIMK2 LIPE LMNA LONRF3 LPCAT2 LPIN2 LRIT1 LRMDA LRP10 LRRC8C LTF LUZP1 LY6G6F LYAR LYPLA1 LZTS1 MACO1 MADCAM1 MAFB MAN1A1 MAN2C1 MAOA MAOB MAP1A MAPK4 MAT1A MBOAT7 MBP MDFI MED23 MEDAG MEGF9 MESP1 MGMT MICAL1 MICU1 MID2 MIMS2 MINDY1 MINPP1 MIOX MLC1 MLLT11 MMP9 MOB1B MOSPD2 MS4A1 MS4A2 MT-ND6 MTCH1 MTURN MTUS1 MUC19 MVB12B MX2 MYBL2 MYBPH MYC MYEF2 MYL6 MYL9 MYLK N4BP1 NARF NCDN NCF1 NCK1 NCOA4 NDUFAF4 NFATC4 NFIX NKRF NME4 NNMT NOP58 NPL NPR2 NPY NQO1 NR0B2 NRGN NRM NRSN2 NT5DC1 NT5DC2 NTAN1 NTN1 NUDT4 NUP160 NUP43 OASL OAZ1 OLIG1 OPALIN OPRL1 OXCT1 OXT P2RY1 P3H1 PABPC1L PAK1IP1 PALM2AKAP2 PALMD PAM PAQR4 PAQR7 PARP1 PAX2 PBX1 PCSK2 PDE2A PDE3A PDE4A PDLIM1 PDXK PDZK1IP1 PEA15 PFDN4 PFN1 PGBD1 PIM1 PITPNA PKIA PKIG PLA2G7 PLAA PLAC9 PLAU PLOD1 PMCH PNLIP PNMA1 PNOC POLD2 POLR1C POLR3D PPOX PPP1R14A PPP1R3B PPP1R3C PPRC1 PRC1 PRDM1 PRDX2 PRICKLE1 PRKAB2 PRNP PRPF40A PRUNE1 PRXL2A PSD PSMD4 PTBP2 PTEN PTGDS PTGES PTGES2 PTGFR PTGIR PTGR2 PYGL PYY RAB11FIP5 RAB13 RAB3D RAB7B RAB8B RAMP1 RAP1GAP RASGEF1B RASSF8 RBM38 RBP1 REEP2 RELT RERG RETN RHBG RHCE RIN3 RMND5A RNF215 RNF39 RNF41 RPS3A RRS1 RSAD2 RSPH9 RTN2 S100A4 S100A6 S100A8 SAAL1 SCARA5 SCARB1 SCD SCN2B SCT SDR39U1 SDS SEC13 SEC62 SELENBP1 SELENOK SEMA3B SEMA6D SERINC2 SERPINB5 SERPINE1 SERPING1 SET SEZ6L2 SFT2D2 SFXN3 SH2D4B SIPA1L1 SIRPA SIRT5 SLAMF6 SLC11A1 SLC22A1 SLC26A6 SLC29A1 SLC29A4 SLC2A11 SLC2A4 SLC30A3 SLC7A5 SLCO2A1 SLCO4C1 SLN SMAP2 SMARCC2 SMC6 SMTN SNCG SOAT1 SOCS2 SOCS6 SOD1 SOD2 SORBS3 SORT1 SPAG5 SPEF2 SPIB SPINK2 SPINK4 SPINT1 SPTB SRGAP3 SSH3 ST7 STAB1 STMN1 STOML1 STX11 SULT2A1 SUSD2 SYNGR1 SYNGR3 SYTL3 TAF3 TAP2 TBCK TCEAL2 TCF19 TCF4 TCF7L2 TDP1 TENT5C TFDP2 TFEB TFPI TGFA TGFBI TGM1 THOC3 TINAGL1 TLR4 TM6SF1 TMCC2 TMEM108 TMEM131 TMEM182 TMEM201 TMEM237 TMEM254 TMEM47 TMEM52B TMEM86B TMEM87A TMOD4 TNFSF18 TNNI2 TNP2 TP53INP2 TPD52 TPD52L1 TPI1 TPM1 TPMT TPO TPT1 TRAF3 TRIB1 TRIM31 TRIM38 TRNP1 TRO TSPAN4 TTC21A TTC9 TUBB3 TUFT1 TYROBP TYW3 UBE2D1 UPK2 URB2 UROS USP14 USP3 USP47 VAV2 VCAN VDR VPREB1 VPREB3 VPS26B VSIG4 VWF WDR73 WFDC2 WFDC3 XG XPO7 ZBTB10 ZBTB32 ZFHX2 ZFYVE19 ZMAT3 ZMIZ1 ZNF174 ZNF318 ZNF593 ZYX
